Paper: PMC8692299
Gene lists read by software from the paper's tables and supplementary files (Rummagene). Names were converted to human gene symbols, whatever the organism studied; row order is not kept.

Column: 12028_2021_Article_1232.nxml--Injury_level
Caption: Data were obtained from **1**  Patient detailsL1C5T8C4T12C6C2T7C7
Genes (7): C5 C4A CYRIB C7 CD6 C2 C6
